Paper: PMC8232574
Gene lists read by software from the paper's tables and supplementary files (Rummagene). Names were converted to human gene symbols, whatever the organism studied; row order is not kept.

Column: vaccines-09-00656.nxml--Group
Caption: using the value of interaction as a measure of importance in the network analyzed (**Table 2**)  Influential users ranked according to their betweenness centrality score (BCS)G2G6G7G10G5G4G3G1
Genes (6): PRB3, BAG6, MSH5, C6orf47, CLIC1, GPANK1
